Gene lists read by software from the paper's tables and supplementary files (Rummagene). Names were converted to human gene symbols, whatever the organism studied; row order is not kept.

Genes (101): ACMSD, ACOT13, ADAMTS2, ADCK1, ADM, ADORA1, AKIP1, ANKRD46, ANKRD53, APOL1, ARAF, ARHGEF19, BKGD, CARS1, CDH5, CDIPT, CEBPB, CETP, CORO7-PAM16, CRYBB1, CTSF, CUTA, DDIT4, EGR1, EIF4ENIF1, FAM149A, FARP1, FBXO9, FIBP, FOXD4, FTSJ1, GCLC, GJD3, GMPPA, GSPT2, HLA-DRB1, ICAM1, ITGA3, KPTN, MAGED1, MAP3K6, MBOAT7, MESP1, MS4A8, MTCH1, MUL1, NAGK, NANS, NOL4, NRSN2, NUGGC, OSBPL1A, OSCAR, OTOGL, PCSK2, PLD2, PLOD3, PPIF, PQBP1, PTOV1, PTPA, PTPN6, PXDC1, RAB7A, RCN3, RET, RGS14, RRBP1, RTL8C, SACK1D, SCAMP3, SDC3, SEMA4D, SETD9, SHKBP1, SLC15A3, SLC16A10, SLC35H1, SMPDL3A, SNX5, SSRP1, STON2, TBC1D10B, TBL2, TFE3, TMBIM6, TMEM102, TMEM214, TP53I3, TPRN, TUFT1, TULP2, UBE2L6, URM1, USP30, USP39, VWA8, WNT16, WNT5B, XYLB, ZNF556
Column: CAM4-12-11960-s001.pdf-2-Kidney_Normal
Caption: genes for survival, as depicted in Figure S2, and they were listed in Table **S1**  Table S1:  Click here for additional data file

Genes (101): ACE2, ADNP2, ASCC1, BCAS2, BNIP2, BUB3, CARF, CBFB, CCDC30, CCNY, CD7, CELA2B, CLHC1, CLK4, CREB1, CSTF2T, DENND2C, DENND5A, DHX36, DNAJC11, DR1, DRC2, DST, DYNC2LI1, EFHC2, EIF3A, ERMAP, FAM76A, GCC2, GCNT2, GGTA1, GNAQ, GOLGA1, GTF3C4, GTPBP2, ING3, INPP5F, IPO8, ITPK1, KCNJ16, KLHL27, LRRC40, LUC7L2, MCMBP, MIGA1, MPDZ, MSL2, MYNN, NAP1L5, NRAS, NUP153, OXR1, PCF11, PLK2, PLSCR4, PMS2, POLD3, POLK, PPP1R15A, PRRG1, PUM2, PYCR3, RANBP10, RBMS2, RGPD8, RNASEL, RNF133, RSF1, SDHAF1, SPRING1, SPTY2D1, SRSF2, STAM2, STIL, STK38L, SWT1, TAS2R4, TCP11L2, TCTN3, TFAM, TGFBRAP1, THOC5, TLCD1, TMPRSS11D, TRIM32, TSPYL5, TTC17, TTC23L, UACA, VEZF1, VKORC1, VMP1, WAC, ZNF33A, ZNF43, ZNF555, ZNF568, ZNF600, ZNF607, ZNF610, ZNF674
Column: CAM4-12-11960-s001.pdf-2-Kidney_Tumor_1
Caption: genes for survival, as depicted in Figure S2, and they were listed in Table **S1**  Table S1:  Click here for additional data file

Genes (101): ACSL6, AGXT, BCAM, BTG3, CALU, CAPZA2, CASKIN2, CCDC102B, CCDC9, CDCA5, CDKN2D, CEBPA, CEP170, CFB, CNKSR2, COXFA4L2, CREM, CSGALNACT2, CYP2B6, CYP2C18, CYP4F3, DIS3, DPY19L3, EDEM1, EOMES, EPB41L5, EXOC6, F13B, FAM3B, FGFR1OP2, FNTA, GCKR, GNL3, GOLPH3, GREB1, GTF2H1, GZMH, KCNMB4, KCNT2, LEO1, LEPROTL1, LIMK2, LSS, MAD2L1, MATR3, MGAT4A, MPV17L, MRPS5, NCAPG2, NMT1, ODC1, OSGIN1, OSMR, OSTM1, PCDHA4, PCDHGA8, PCDHGB4, PFKFB2, PHLPP1, PKD1L3, PNPO, PRC1, PRG4, PRR11, PSPC1, PTPN12, RIT1, SAA2, SACK1G, SDHA, SHROOM4, SLC16A13, SLC16A6, SLC2A1, SLC30A5, SLC39A14, SLC45A3, SMTN, SNRK, SPTBN2, SRPRB, STAB1, SULF1, TFDP1, TIPE1, TMEM128, TMEM14C, TMEM182, TMEM87A, TNFRSF11B, TNS3, TOP2A, TRIM23, TSG101, TSLIG2, TWF1, UBE2B, UHRF2, ZMYND12, ZNF329, ZNF639
Column: CAM4-12-11960-s001.pdf-2-Liver_Normal_1
Caption: genes for survival, as depicted in Figure S2, and they were listed in Table **S1**  Table S1:  Click here for additional data file

Genes (101): ABCA9, ACD, AGPAT1, ANAPC7, ANP32B, APOC2, ASNS, ATP6V0B, ATP6V1H, BAX, BLVRA, C18orf54, CANT1, CCDC51, CCDC59, CDO1, CHCHD3, CLU, CMTM3, CNOT1, CNTD1, COL18A1, COMTD1, CYB5R1, CYP4V2, DAZAP2, DDIT3, DENR, DFFA, DNPEP, ENO2, ERP29, ESM1, FIS1, GADD45GIP1, GIT1, GLG1, HRAS, IFI27L2, ITIH4, KIF2C, LSM2, LSM7, MDH2, MED10, MED27, METTL2A, MIF4GD, MMGT1, MMP24, MRPL28, MRPL45, MRPL52, MRPS33, MYPOP, NAT10, NECAP2, OIT3, P2RX4, POMZP3, PPP1R2, PPP1R7, PPP5C, PSMD13, PSMD8, PTTG1, PYCR1, RBMX2, RCE1, REXO4, RNF10, RNF40, RPL10, RPL18, RPL18A, RPL28, RPL37A, RPL39, RPL7A, RPS7, RPUSD1, S100A10, S1PR1, SLC16A3, SLC25A19, SLC39A1, SMAD2, SRI, STARD7, TEAD2, TFPT, TMUB1, TOMM22, TPD52L2, TRDMT1, TSSC4, VPS26A, ZBTB17, ZC3H13, ZC3HC1, ZDHHC18
Column: CAM4-12-11960-s001.pdf-2-Liver_Tumor_1
Caption: genes for survival, as depicted in Figure S2, and they were listed in Table **S1**  Table S1:  Click here for additional data file

Genes (101): ABCC2, ADCK2, ADGRG3, AGMAT, AS3MT, ASB15, ASPA, ATG13, BASP1, BCL3, BCL7B, BMP1, C1QTNF1, C1R, C1RL, CA2, CACFD1, CACNA2D2, CAMK2A, CAMK2G, CCDC9, CCT6B, CD14, CEP135, CFAP276, CNPY3, CYP21A2, DMRTA1, DNASE1L3, DOK3, DPF3, DPM2, DUSP5, EFNB1, FEV, FJX1, FOLR2, G6PC1, GFRA1, GMDS, HCK, HSPD1, HTRA3, IFITM2, IL11, INMT, JMJD6, KDELR2, KLHL38, KYNU, LIAS, LUZP2, LY6E, METTL13, MIDN, MTA2, MUC3A, NEURL3, NKAIN4, OVCH2, PCYOX1, PLAAT2, PLAUR, PPP1CA, PPP1R16B, PPP2R1A, PYGL, QSOX1, RARRES2, REP15, RGPD4, RMND1, RNF113B, RNF187, RRH, RRP12, SH3BP1, SIGLEC7, SLC48A1, SOX9, SPOCD1, SRF, THADA, TMEM115, TMEM39B, TMPRSS11E, TOR2A, TRAF2, TRIM11, TYMP, UCP1, ULBP1, UNC119, VPS18, VSTM2B, VWA1, WDR1, XPO6, YIPF3, ZMYND15, ZP2
Column: CAM4-12-11960-s001.pdf-3-Kideny_Normal
Caption: genes for survival, as depicted in Figure S2, and they were listed in Table **S1**  Table S1:  Click here for additional data file

Genes (101): ABCA5, ADGRA3, ADGRG6, ADNP, AMIGO2, ANKLE2, ANKRD53, ANXA1, BBOF1, BTBD8, C1orf105, CC2D2A, CD8B, CDC7, COQ7, CSGALNACT2, CWC22, DHX15, DOCK4, DUSP9, EOGT, EPC1, EPS15, ERCC6, ERCC6L2, ERLIN1, ERVFRD-1, EXOSC10, FAS, FBH1, FBXL2, FMNL2, G6PD, GAN, GCLM, GK5, GNPDA2, GPATCH2, GPR34, GPR75, GTF2H1, HSPBP1, INVS, IQUB, IST1, KLF11, KLHL36, LOXHD1, LPAR6, MAPKAPK5, MOSMO, MTA3, NEK7, NT5C2, PANK2, PIK3AP1, PLAA, PLAG1, PPHLN1, PXYLP1, RABL2A, RB1CC1, RBBP6, RIC1, RIGI, RNPC3, RPP30, SESTD1, SGMS2, SLC30A7, SLC9A6, SMARCAL1, SOX11, SPIN1, SPIN4, SPOPL, SPTLC1, SRPK2, STXBP3, SUPT7L, TBCEL, TLCD4, TM6SF1, TYR, WDR19, WDR44, YDJC, ZBTB11, ZBTB49, ZFX, ZNF175, ZNF200, ZNF256, ZNF426, ZNF432, ZNF493, ZNF519, ZNF615, ZNF761, ZNF766, ZRANB1
Column: CAM4-12-11960-s001.pdf-3-Kidney_Tumor
Caption: genes for survival, as depicted in Figure S2, and they were listed in Table **S1**  Table S1:  Click here for additional data file

Genes (101): ABCG1, ACOX1, ADH6, AK4, AKR1C2, ALAD, ALDH7A1, AMBP, AP4S1, APPL1, ASRGL1, ATP2B4, CD109, CELSR1, CHN2, CHSY1, CLEC2B, COG5, COMMD10, COPS3, DDX47, DNAJC12, ECI2, EIF4A3, ENO3, EPHA1, EPHX2, ESAM, ETNK1, EXOSC7, EXT1, FAM149A, FAM177A1, FBXO5, FGFR1, FN3K, GCLC, GJB1, GLS2, GNG10, GNPDA2, GOLT1B, GOT1, GPAM, HIF1A, HINT1, HNRNPM, IER3IP1, KLHL25, LECT2, MAPK8IP1, MSRA, NGDN, NLGN4X, NNMT, NOP58, NSUN3, PACRG, PAIP1, PCDH17, PFDN2, PHLDB2, PLAGL2, PLEKHB2, PPP1R3B, RAB21, RAB27A, RAC3, RAD21, RHOJ, RPL22L1, RPL35A, RPS29, SAA2-SAA4, SEC14L1, SEMA4C, SERPINA3, SLC23A3, SLC2A4RG, SLCO2B1, SMO, SNRPE, SOD2, ST3GAL4, STC1, STRADB, STS, SYBU, TBX15, TM2D3, TM7SF2, TMED9, TMEM45A, TMEM63B, TOR1A, TPST1, TRMT11, TRNT1, TUBE1, VNN2, ZBTB7B
Column: CAM4-12-11960-s001.pdf-3-Liver_Normal
Caption: genes for survival, as depicted in Figure S2, and they were listed in Table **S1**  Table S1:  Click here for additional data file

Genes (101): ACOT7, APLN, ARPC1B, ATP6V0D1, BIRC5, BOD1, C1RL, C1orf122, CBX3, CCDC124, CCDC127, CCT2, CCT4, CCT5, CCT7, CDC20, CENPW, CKAP4, CLEC3B, CLSTN1, COPG2, CTU1, DAP, DDB1, DDIT4, DDX10, DIABLO, DKC1, ERAL1, FCGBP, GDI2, GHDC, GPATCH3, GSK3A, IMP4, KCTD2, KIAA0930, LONP1, LRTOMT, LRWD1, MCM7, METTL5, MRPL20, MRPS23, MRPS34, MTPN, NACA, NAP1L4, NEU1, NKIRAS2, NME1, NOL7, NUP205, OTUB1, PABPC4, PCBP2, PEF1, PES1, PHC2, PHF13, PLK1, POM121C, PPP2R1B, PSMC3IP, PSMG3, RAN, RBM17, RHEB, RNF149, RNF7, RNPS1, RP9, RPL13A, RPL19, RPL6, RPS3, RUVBL2, SKA1, SLC39A6, SLCO1B1, SPNS1, SRRM5, SSB, SSTR2, STARD3NL, TIMM50, TMEM147, TMEM54, TNFSF14, TNPO3, TOMM40, TRIP13, TSC22D4, TUBA4A, UBL4A, VAMP3, VDAC2, VMA12, VTN, WRAP73, XPO6
Column: CAM4-12-11960-s001.pdf-3-Liver_Tumor
Caption: genes for survival, as depicted in Figure S2, and they were listed in Table **S1**  Table S1:  Click here for additional data file

Genes (101): ABCA12, AFTPH, APEX2, ARL14, ATF5, ATG16L1, B3GAT3, BABAM2, BEST4, BUD13, BYSL, C1QTNF2, C6orf47, CAV3, CC2D1B, CCDC85C, CCKBR, CD209, CD276, CD4, CDKN1A, CHIT1, CLDN14, CLDN7, CLEC11A, CSPP1, CUEDC2, DAGLB, DHFR, DTX2, EEF2KMT, EML3, ENTPD6, FANCC, FMNL1, FOSL2, GGT7, GK3, GPR15LG, GRIK4, HABP4, HBD, HCFC1R1, HCLS1, HELZ2, HERC5, HNRNPM, HRAS, HSPB6, INSYN2B, KCNK10, LRWD1, MEGF11, MYOM2, NAGPA, NUDC, NUDT13, OSMR, OTUD5, PANK1, PARP12, PDAP1, PDPN, PI4K2A, PIERCE1, PIK3IP1, PIWIL2, PLAAT5, PLAT, PLPP2, PMP22, PRKD2, PSMB8, PTGFR, PYCR1, QTGAL, RANGAP1, RASGEF1C, REEP4, REG3G, RGCC, RNF152, RPS6KL1, SFN, SH3RF3, SHB, SLC11A1, SMIM12, SNF8, SOD2, SRM, STX19, TIMM29, TRPM3, UNC5CL, VAMP5, VSTM1, VWF, XK, YARS1, ZNF385A
Column: CAM4-12-11960-s001.pdf-3-Kidney_Normal
Caption: genes for survival, as depicted in Figure S2, and they were listed in Table **S1**  Table S1:  Click here for additional data file

Genes (101): ABHD17B, ABRAXAS1, ADSS2, AGAP4, ANKRD36, AQP6, ASB2, ATF2, B3GALNT2, B3GALT9, BBIP1, BBX, BRAP, BTF3L4, CCDC171, CCDC89, CCNT2, CDC42SE1, CEP120, CEP135, DBF4, DCUN1D1, DEF6, DET1, DGKI, DNAJB14, DPH2, ELP1, EPCIP, FBXL3, FGD6, FILIP1, FSD1L, GABRA3, GLIS3, GNG12, HELLS, HERC5, HESX1, HYCC2, IFT74, KBTBD3, KCTD18, LZTFL1, METTL15, MLLT10, MMS22L, NCOA7, NOL8, OCEL1, OSGEPL1, PARD3, PGM2, PGM3, PLEKHA1, PPIL6, PRDM5, PTPRN2, RAB18, RAB21, RANBP3L, RAPGEF5, RBM18, RBM43, RIN2, RLF, SAR1A, SCN11A, SGTA, SHPRH, SKP2, SLAIN2, SLC38A3, SLC6A1, SLX4IP, SMURF2, SPDYA, SRSF1, STAMBPL1, STARD9, SULT1C4, TLL1, TNFSF15, TTL, TXLNG, WDR31, WDR75, XK, ZBTB6, ZC3H12B, ZEB2, ZFYVE9, ZNF148, ZNF184, ZNF235, ZNF333, ZNF41, ZNF449, ZNF540, ZNF611, ZNF736
Column: CAM4-12-11960-s001.pdf-3-Kidney_Tumor_1
Caption: genes for survival, as depicted in Figure S2, and they were listed in Table **S1**  Table S1:  Click here for additional data file

Genes (100): ACSM2A, ACTR10, AFAP1L1, AKIRIN2, ANGPTL3, ATAD3C, ATL3, BHMT2, BNIP2, BNIP3L, BOK, BTG1, C12orf57, CALCRL, CBFA2T3, CCNB2, CENPF, CHUK, COL18A1, CRYM, CSTF2T, CYP2C8, CYP4V2, DDX10, DUSP22, EAF1, EI24, FAM91A1, FBXO4, GALM, GAS2, GNA13, GPR39, HAMP, HAO1, HAUS1, IFI16, IFNGR1, IL6R, INPP4B, JAK1, JOSD2, KDELR3, KDSR, LAMA4, LDLRAD3, LNP1, LRP12, LSM10, LTV1, LYNX1, LZTFL1, MCOLN1, MCTP1, MRC1, MT1X, NAGS, NARF, NCOR1, NRARP, OVGP1, PAFAH1B3, PCDHB5, PCYT2, PFDN4, PGGT1B, PGS1, PLRG1, PLSCR4, POLD3, PRKAA1, PRR5L, RAP1GAP, RBMS1, RGS1, RIN2, RPE, RPL26L1, RXRA, SKP2, SLC25A23, SLC5A9, SPP2, SRP14, SSB, SYPL1, TAF1D, TEX10, THNSL1, THPO, TM9SF3, TMEM33, TMEM39A, TPD52L1, TRAPPC4, TRIM26, TRIM37, YIPF1, ZFP1, ZNF385B
Column: CAM4-12-11960-s001.pdf-3-Liver_Normal_1
Caption: genes for survival, as depicted in Figure S2, and they were listed in Table **S1**  Table S1:  Click here for additional data file

Genes (101): ADRM1, AFG3L2, AMZ2, ANKLE2, ANKRD27, ARF3, ARG1, B3GAT2, BAD, BAZ1B, BOLA3, C12orf75, C18orf21, CA11, CCDC9, CDKN2A, CFB, CFHR1, CFHR3, CNP, CRHBP, CSTF2, CUL2, DDX56, DIP2B, DNASE2, DPF2, DYNLRB1, E2F6, ELOVL1, ERGIC3, FARSA, FNDC3B, G6PC3, GAR1, GDE1, GNPDA1, GPLD1, GPN2, GSPT1, GTF3C5, HDAC2, HDGF, KIN, METTL1, MFF, MPZL1, MRPL47, NAA10, NCAPG2, NCS1, NDUFA10, NGRN, NHP2, NME6, NUP35, NUP37, NXN, ORM1, PAF1, PDCD6, PELI3, PGD, PGP, PHF14, PHLDA2, PLXNA1, POC1A, PSMD10, PTGES2, PTPMT1, RAB5C, RAB6B, RACGAP1, RAD51, RAD51B, RAD54L, RFC2, RNF41, RPLP0, RPS10, RPS19BP1, RPS2, RPS29, RUNDC1, SEPHS1, SERPINB1, SF3A3, SLC3A2, SUPT3H, TACC2, TACC3, TCTN2, TMEM69, TRIM47, TRNP1, TUBG1, UPF3B, VMA21, WIPI2, WRAP53
Column: CAM4-12-11960-s001.pdf-3-Liver_Tumor_1
Caption: genes for survival, as depicted in Figure S2, and they were listed in Table **S1**  Table S1:  Click here for additional data file

Genes (96): ACAD9, ADGRG7, AEN, AIG1, AKAP12, AP2S1, ARPC4, BCAP31, BLMH, C14orf39, C3orf49, CALM1, CAPNS1, CERS1, CHST12, CHST7, CLDN3, CLN3, CRISPLD2, CXCL16, CYP4V2, DAPK3, DDA1, DIO1, DZIP1, EFNA4, EFTUD2, EIF2B1, EIF3G, ENPP6, FAM241B, FARSA, FOXQ1, GGACT, GGT6, GHR, GPAT3, IDH1, IL12RB2, ISM1, JPT1, KCTD2, KDM8, KIF4B, KLF6, LCN2, LMAN2, LRRC25, LRRC28, MAN2B1, MCM5, MGAT4B, MMP23B, MMUT, MRO, MT2A, NFAM1, NFKB2, NPR1, NSDHL, NSFL1C, NT5E, OAT, OLFML3, PDE6B, PDE6H, PFKP, PIPOX, PRAM1, PYGM, RAB40B, RNF224, RORB, SCARF2, SDF2L1, SELP, SERPINA6, SERPINH1, SH3BGRL3, SLC27A3, SMARCB1, SMARCD2, SPINT1, SRRM3, TALDO1, TKT, TLCD3A, TM7SF3, TMEM192, TMEM54, TRABD2A, TRH, UBE2I, UBE2L3, UBR4, VPS28
Column: CAM4-12-11960-s001.pdf-4-Kideny_Normal
Caption: genes for survival, as depicted in Figure S2, and they were listed in Table **S1**  Table S1:  Click here for additional data file

Genes (95): AEBP2, ANKRD50, APH1B, ARHGAP21, ASB3, ASXL1, ATF1, BTN2A1, C21orf91, CABCOCO1, CCDC148, CCDC186, CCDC93, CDYL, CEP126, CHORDC1, CNTLN, DCLRE1B, DDX20, DENND1B, DNAJC27, DPH5, DYRK2, EFCAB13, EIF2AK2, FAIM, FAM222A, FCRL3, FPGT, GAPVD1, HSD17B12, HSD3B7, IFI44, ITSN1, KIAA0825, LAIR2, MAP3K2, MAP9, MIEN1, MINPP1, MOV10L1, MS4A7, MYO5A, NCAN, NDST2, NKG7, NOSTRIN, ORC2, ORC4, OTUD1, PARP8, PBX1, PHTF1, PKP4, PPTC7, RAB14, RAD18, RAD9B, RBM20, RBMXL1, RC3H2, RNF34, RPGR, SCAND3, SHLD2, SLC16A12, SLC22A15, SLK, SMAD5, SNX14, STAG1, SVOP, SWAP70, SYNGR3, TAB2, TAB3, TAF1A, TBC1D19, TM9SF3, TOPORS, TSC22D2, UBE2D1, ZC3H12C, ZKSCAN7, ZNF136, ZNF345, ZNF347, ZNF354B, ZNF436, ZNF583, ZNF675, ZNF765, ZNF778, ZNF91, ZNHIT6
Column: CAM4-12-11960-s001.pdf-4-Kidney_Tumor
Caption: genes for survival, as depicted in Figure S2, and they were listed in Table **S1**  Table S1:  Click here for additional data file

Genes (96): AADAT, ABCC6, ABCG8, ADRA1B, ANO1, AP1AR, APCS, ARFGAP3, ARHGAP35, ARID4B, ARL4D, ARMCX6, ATAD1, BLNK, BTBD1, C9orf72, CALM2, CDK1, CDK5RAP2, CEBPD, CPE, CRNKL1, CYP2A7, DCXR, DDX50, DHCR24, DHFR, DHTKD1, EDNRA, EGFLAM, EIF1, ENTPD5, ENTPD8, FCHO2, FGG, GARNL3, GLYCTK, GRHPR, GUCY1A2, HES1, IGFALS, KHDRBS1, LIME1, MTHFD1L, MTRF1L, MYH14, MYNN, NCK1, NCOA1, NFKBIB, NOL8, PAH, PANK4, PAPPA, PCBP1, PEX19, PLEK2, PNPLA3, POLE4, PPARA, PREX2, PRPF38B, RAB13, RAPGEF5, RGN, RIF1, RNF24, RPS21, RPS6KA5, SEC61B, SGK1, SHBG, SHMT1, SLC22A9, SLC25A1, SLC25A10, SMN1, SMN2, SNRPD1, SPRY1, SS18, SYNE2, TBK1, TBL1XR1, TCF12, TCF4, TEAD2, TESK2, TP53INP2, TSPAN13, TSPAN9, TTR, UBE2S, UNG, UPRT, YARS2
Column: CAM4-12-11960-s001.pdf-4-Liver_Normal
Caption: genes for survival, as depicted in Figure S2, and they were listed in Table **S1**  Table S1:  Click here for additional data file

Genes (96): AACS, ALB, ARL4A, ARMC10, AURKB, AXIN1, B4GALT7, BMP6, BRAT1, C1S, C8B, CBX1, CCT6A, CHLSN, COX8A, CSTPP1, DCTN3, DOHH, DYNLL1, EIF2AK1, EIF3D, EIF3M, EPDR1, EXOSC10, FCN3, FKBP9, G6PD, GALE, GAPDH, GINS3, HAUS1, HOMER3, IGSF3, IMPDH1, IMPDH2, ISY1, JMJD6, KCNJ15, LRRC47, MAGOH, MED19, MED22, MMD, MRPL17, MRTO4, MTHFD1L, NDUFB3, NFU1, NOB1, NOC2L, NPC1, NPM3, NSF, NSUN5, PARL, PDCL3, PHF19, PIN1, PKMYT1, POLR2G, PPHLN1, PROZ, PTDSS2, RAB3IL1, RBM8A, RCC1, RPL36A-HNRNPH2, RPLP1, RPS27A, RPS5, SENP3, SF3B2, SHCBP1, SLC1A5, SLC6A1, SMARCAL1, SNRPF, SPAG16, SRC, SSRP1, ST3GAL2, TFEB, TIPIN, TMEM14C, TMEM160, TMEM60, TMEM9, TRAPPC4, TXNDC12, TXNL1, TYRO3, UNC45A, VPS37C, VPS41, ZNF428, ZNF442
Column: CAM4-12-11960-s001.pdf-4-Liver_Tumor
Caption: genes for survival, as depicted in Figure S2, and they were listed in Table **S1**  Table S1:  Click here for additional data file

Genes (95): ACAD11, ACD, ACOD1, ADA, AK1, ALDOA, ALDOB, ANP32B, APLP1, ARPC1B, C10orf67, C11orf96, C4A, C4B, CAPZB, CCDC97, CDADC1, CDH6, CFAP65, CHRNA3, COL1A2, DDX19A, DPAGT1, ELAVL1, ESYT1, FAM234A, FBXL5, FBXO10, FCGR3A, G6PD, GALNT14, GPR137, GRM8, H2AX, HEYL, HSD3B7, IDNK, IFI30, KCNE5, KRT20, KRT80, KXD1, LGALS9, LGR6, LSR, MAD2L2, MAFF, MDFI, MFGE8, NALF2, NAT1, NKIRAS2, NLRX1, NOPCHAP1, OAZ3, PAQR4, PDIA5, PGD, PHGDH, PNMA5, POLA2, PPIB, PPP1R14A, PREB, PRKRIP1, PRNP, PRPF6, PTGS2, PTPN18, RBM22, REN, RFXANK, RNF175, RPS6KA1, RTL8B, SACK1G, SART1, SF3B2, SH3BP5L, SLC10A3, SLC17A3, SLC22A4, SLC25A36, SLC27A4, TENT5C, TGM2, TIMP1, TINAGL1, TREX2, TRIM39, USP5, YWHAB, YWHAH, ZC3H14, ZDHHC1
Column: CAM4-12-11960-s001.pdf-4-Kidney_Normal
Caption: genes for survival, as depicted in Figure S2, and they were listed in Table **S1**  Table S1:  Click here for additional data file

Genes (95): ABCB10, ABHD14A, ABLIM1, AFTPH, AP3M1, ARL6IP6, AVL9, BMP2, BOD1L1, BTBD3, C9orf72, CCDC160, CCDC6, CCDC68, CDKL2, CELF1, CEP44, CHMP6, CNOT10, CNOT6, CSNK1G3, CTNNAL1, DCUN1D4, DHX32, DIDO1, DYRK3, EGR2, FPR3, GPA33, GPCPD1, KAT6B, KDM5B, KLHL9, KRT17, LEPROT, MAS1L, MCM9, MECOM, MLF1, MSH2, MUC1, MZB1, N4BP2L2, NMNAT1, NODAL, NPHP1, NR1D2, OGFRL1, PDSS1, PHF20, PRKACB, PWP1, QTMAN, RANBP2, RASA1, RBM24, RMI1, RNF2, RNFT1, ROCK1, SAMD13, SEPSECS, SGK1, SLC23A2, SLC25A36, SLC5A4, SMARCAD1, SPMIP4, STXBP5, SUN1, THBS1, TMF1, TPSG1, TRA2B, TRIM59, TRIO, TRIP12, UBE2D3, USP46, VGF, WAS, WDR26, WDR48, WNT7B, XPO1, ZNF182, ZNF222, ZNF281, ZNF530, ZNF558, ZNF614, ZNF655, ZNF701, ZNF792, ZNF816
Column: CAM4-12-11960-s001.pdf-4-Kidney_Tumor_1
Caption: genes for survival, as depicted in Figure S2, and they were listed in Table **S1**  Table S1:  Click here for additional data file

Genes (96): ACAA1, ACVR1C, ACY3, ALDH18A1, ALDH3A2, AMT, ANXA7, AQP9, ARSD, AS3MT, ATR, BACE1, BLTP3A, BMPER, BMPR1B, CAST, CCP110, CD28, CDH13, CDIPT, CLDND1, CLVS1, CP, CUL4B, CWC22, CYB5D2, CYP2J2, CYP3A4, CYP3A43, CYP4A22, DHX9, DOK4, DYNLT3, ESD, FETUB, FGFR4, FGFRL1, HABP2, HCN3, HK2, HMGB3, HMGCS2, HNRNPA2B1, IL18R1, IRS1, KIF20A, LYRM4, MAML3, MARCKS, MED10, MED20, MFSD1, MICU1, MKI67, NDUFAF2, NETO2, NR1I3, NUDT3, PANX2, PCDHA13, PCDHGC3, PDE1A, POFUT4, PPP2R5A, PSMC6, PSMD6, PTPN9, RAB18, REPS2, RNF2, RPL5, RPS10, RPS12, RPS3, RPS8, S100A13, SCN1B, SCRN2, SGCD, SLC28A1, SLC30A7, SRGAP1, ST6GALNAC6, TMEM50A, TMEM65, TNPO1, TPT1, TSNAX, ULK4, UTP6, VEGFC, VPS37A, WARS2, ZNF484, ZNF512B, ZNF830
Column: CAM4-12-11960-s001.pdf-4-Liver_Normal_1
Caption: genes for survival, as depicted in Figure S2, and they were listed in Table **S1**  Table S1:  Click here for additional data file

Genes (94): ACTN4, AMIGO2, ANKRD40, AP2S1, ARHGAP1, ATG3, ATG9A, B9D2, BCAP31, C1QBP, C5, CEACAM19, CNPPD1, COMMD6, COXFA4, CPS1, CREB3, CSNK2A2, CSNK2B, DGUOK, EPHB2, EXOSC7, F7, FAM117B, FIP1L1, FKBP14, GABARAPL2, GBA1, GNL1, GSS, HAX1, IL33, ITGB5, ITIH3, KIAA2013, LHFPL2, MAP1LC3B, MCAT, MICALL1, MRPL21, MRPL48, MRPS5, MST1, MYCT1, N4BP2L1, NAGPA, NDUFA1, NDUFA13, NUDC, OPN1SW, PDCD2, PFKFB3, PIH1D1, PSMB6, PSME3, RAB21, RAB35, RAB3GAP1, RBX1, RFC4, RIT1, RNASEK, RNF4, RPA2, RPL36, RPS19, RRP1, SET, SLC27A2, SLC35E4, SMARCB1, SMTN, SNED1, SNRNP40, SNRPG, SPRYD3, SRGAP2, SRR, STUB1, SYNGR2, TAF3, TBC1D22A, TLK2, TMEM51, TRADD, TRIM24, TTLL12, UQCC6, VPS35, WASL, XDH, XTBD1, YWHAE, ZNF441
Column: CAM4-12-11960-s001.pdf-4-Liver_Tumor_1
Caption: genes for survival, as depicted in Figure S2, and they were listed in Table **S1**  Table S1:  Click here for additional data file

Paper: PMC10242347 (part 2 of 2)
